Source: Rummagene, which extracts columns of genes from supplementary tables. Genes are given as human symbols even where the study used another organism, and not in the table's order.

Genes (355): ABCD2, ABI3, ACACA, ACE, ACP3, ACSL1, ADAMTS15, ADAMTSL2, ADD2, ADGRG1, ADGRG5, ADGRV1, ADORA1, AIFM1, AKR1C2, AKR1C3, AKR1C4, ALDH1A3, ALDH2, ALOX15, ALOX15B, ANGPT1, ANK3, ANO1, APELA, APLP1, APOBEC3H, APP, ARHGAP18, ARHGAP40, ASMT, ATP6V0C, AVPR1A, B3GALT5, BAIAP2, BANK1, BCL2, BCL2L1, BDKRB2, BLK, BMP4, C1QTNF1, CALB2, CAPZA2, CAT, CCL13, CCL2, CCL3, CCND1, CD177, CD44, CDC123, CDH19, CDH20, CEBPA, CH25H, CHI3L1, CHRM3, CITED1, CLCF1, CLDN7, CLTRN, CLU, COL18A1, COPZ2, COX16, CRHBP, CRTAM, CSF1, CSGALNACT2, CTHRC1, CTNNBIP1, CTNND2, CTSL, CUL4B, CX3CL1, CXCL12, CXCL3, CXCR4, CYCS, CYP19A1, CYP4F11, DDX60, DGKG, DHTKD1, DSG2, EDEM2, EFNA5, EIF3L, ELOVL6, EMILIN1, EPHA4, EPHB2, ERRFI1, F2R, FASLG, FBXO17, FBXO44, FGF1, FKBP1A, FLT1, FLT3, FNDC4, FOLR3, FOXA2, FPR2, FUT5, FZD8, GABARAP, GABARAPL2, GABRB1, GABRP, GAR1, GDAP1, GDNF, GLRX2, GLUL, GPNMB, GPR137B, GPR20, GPR65, GRIK4, GRN, GSPT1, GSTP1, HAND2, HBEGF, HHLA2, HIPK2, HLA-DMB, HLA-DPB1, HMGA2, HSPA4, HYAL2, ID1, IFI30, IFIH1, IKBIP, IKBKB, IL1A, IL34, IL6R, IL6ST, IRAK2, IRF1, IRF6, IRX3, ISLR2, ITGB6, ITGB8, JPH1, KCNA1, KDELR2, KLRC1, KLRC4-KLRK1, KLRK1, LAMP2, LAPTM5, LCP1, LIF, LIMK1, LPAR1, LPAR3, LRP4, LRRK2, LTBP1, MAN1C1, MANF, MAP1A, MAPK8IP1, MAPK8IP2, MCF2L, MCHR1, MDK, MERTK, MIPEP, MLLT11, MMP14, MMP8, MPP1, MPV17L, MRPL24, MRPL37, MSN, MT3, MTSS1, MVP, MYO18A, MYOC, NDFIP1, NDUFB4, NDUFS1, NDUFS5, NDUFV2, NEFL, NETO2, NEURL1, NKX2-2, NKX2-6, NKX6-1, NLGN4X, NMB, NOX4, NRCAM, NRP1, OASL, OR2AG1, OR2D2, OR2D3, OR3A1, OSR1, P2RY6, PAFAH1B3, PAK1, PAK3, PARK7, PCDH15, PCDHA11, PCDHGA3, PCSK1, PDE1B, PDGFRA, PDIA6, PDK4, PF4, PGD, PGR, PHEX, PIK3R3, PLA2G1B, PLA2G3, PLA2G4A, PLA2G5, PLA2G7, PLA2R1, PLAU, PLXNA4, PNP, POFUT1, POMGNT1, PPARG, PPARGC1B, PRDX2, PREX2, PRL, PRXL2A, PRXL2B, PSMD10, PTAFR, PTN, PTPN22, PTPRC, RAB27B, RAB34, RAET1E, RASA1, RASGEF1C, RBPJ, RELN, RFPL4A, RGN, RGS2, RIOK1, RND2, RNF180, RPF2, RPL23A, RPS21, RTN4, S100B, SBDS, SCNN1B, SCNN1G, SCUBE3, SDC1, SDF2, SEMA6D, SERPINA12, SERPIND1, SFRP1, SH2B3, SHH, SIRPG, SLC1A2, SLC1A3, SLC25A6, SLC29A1, SLC35F6, SLC4A10, SLC4A8, SLC9A2, SLCO1A2, SLCO2B1, SLIT2, SLITRK1, SLITRK2, SNCB, SNX10, SOCS5, SORL1, SOX2, SOX9, SPRY2, SPTA1, SPTBN2, SPTBN4, SRPK1, ST3GAL5, ST8SIA2, STT3B, STX1B, STXBP5L, SULT1B1, SUMO1, SYK, SYT1, SYT17, SYT4, TAS2R43, TBX2, TBX5, TBXAS1, TFAP2B, TFPI, TGFA, TGFB3, TGFBR2, TIGAR, TIMP4, TLR2, TLR6, TMEM108, TNFSF4, TOMM40L, TOX, TREM1, TREM2, TREML4, TRIM6, TRIR, TUBB4A, TULP1, UBE2J1, UCHL1, UNC13C, UTP6, VEGFC, VPS25, WLS, WNT11, WNT5A, WWTR1, XIRP2, YIPF7, ZBTB16
Column: NIHMS2045162-supplement-Supplementary_Table_2.xls-GO_MSC-MEMvsMSC-KSHVMEM_Long-Unnamed_28

Genes (349): A2M, ABCB1, ABCD2, ABCE1, ACAT1, ACE, ACLY, ACSM5, ADAM15, ADAMTS16, ADGRG1, ADGRV1, ADORA1, ADRA1A, ADRB2, ADTRP, AJAP1, AKR1B1, AKR1C1, AKR1C4, ALDH1A3, ALOX15, ALPL, AMTN, ANK3, ANO1, ANXA1, AP3D1, APIP, APOA1, AQP7B, ARHGAP40, ARHGEF3, ASPH, ATP5F1A, ATP6V0C, ATP8A2, AVPR1A, BAIAP2, BCL10, BCL2, BCL2L1, BIRC3, BMP2, BMP4, BPI, BRK1, BTC, BYSL, C1QBP, CACNG7, CALB2, CAMK2A, CAMK2N1, CAMLG, CAPZB, CASS4, CCL2, CCL3, CCND1, CD109, CD180, CD68, CD8A, CEBPA, CHCHD4, CHRM3, CHST8, CLDN7, CLIC5, CLPB, CLTRN, CLU, CMKLR1, COL18A1, COL4A5, COL8A2, CPT1A, CRHBP, CRTAM, CSF1, CTNNBIP1, CTSK, CXADR, CXCL1, CXCL3, DCC, DNAAF4, DNAI3, DOCK8, DPEP1, DRAXIN, DVL1, EDNRA, EFNA5, EGR3, EIF3A, EPGN, EPHA4, EPHB2, ERBB4, ERLIN1, EXOC2, EXT2, FABP4, FABP5, FASLG, FBN2, FKBP1A, FKBP2, FLT1, FLT3, FOXA2, FPR2, FUT8, GABRB2, GCLC, GDF6, GIP, GPR20, GPR27, GPR4, GPR65, GPRASP3, GSS, GSTP1, GTF3A, HAND2, HBEGF, HHLA2, HLA-DOA, HLA-DPB1, HLA-DQA2, HMGA2, HMOX1, HS3ST3A1, HSD17B4, HSP90AA1, HSP90AB1, HSPA5, ICOSLG, ID1, IL1A, IL1R2, IL21R, IL34, IL4R, IL6R, ILDR2, IRAK2, IRS1, IRX3, ITGA2, ITGA3, ITGB2, ITGB6, ITK, KCND2, KICS2, KITLG, KLK7, KLRC4-KLRK1, KLRK1, KSR2, LAMTOR4, LGR6, LIF, LMAN1, LMOD2, LONP2, LPAR1, LPAR4, LRAT, LRP4, LRRC15, LRRK2, LTBP2, LTBP4, LYNX1, MAN1A1, MAPK8IP1, MAPK8IP2, MDK, ME1, MEF2C, MMP14, MMP3, MMP8, MOXD1, MPO, MRPL32, MRPS35, MT2A, MT3, MTCH2, MTSS1, NCBP2, NDUFA6, NDUFB9, NDUFS1, NEFL, NET1, NIPSNAP2, NKX2-2, NKX6-1, NLGN4Y, NLRP3, NRP1, NRROS, NT5E, OASL, OLFML2A, OR10A6, OR1K1, OR2H2, OR4F3, OR6A2, OSBP2, OSTN, OTOF, P2RY6, PARK7, PCDH15, PCDHGC5, PDE1B, PDGFC, PDGFRA, PDIA4, PDK4, PDPN, PES1, PF4, PIGR, PIK3CG, PIK3R3, PKIA, PLA2G1B, PLA2G4A, PLA2R1, PLAU, PLAUR, PPARG, PPIF, PPP3CA, PRNP, PRXL2A, PSMC4, PTAFR, PTPN22, PTPRU, RAB13, RAB27B, RAB7A, RAB7B, RASA1, RASGEF1C, RASIP1, RCN3, RELN, RGS2, RIPK2, RNF112, RPS19, RPS24, RSAD2, SCG2, SCNN1B, SDK1, SEC13, SEC22B, SELENOT, SELP, SEMA3D, SEMA6D, SEMA7A, SFRP1, SH3TC2, SHANK1, SHH, SIRPG, SIRT6, SLC27A6, SLC2A8, SLC39A8, SLIT2, SLITRK1, SNCB, SOCS1, SOD2, SORL1, SOX2, SOX9, SPI1, SPRED1, SPRY2, SPTA1, SPTBN2, SPTBN4, SSR3, ST3GAL4, ST8SIA2, STX1A, SUCO, SYK, SYT1, SYT13, SYT4, SYT7, TAPBP, TBC1D4, TDRD9, TFRC, TGFA, TIMP3, TIRAP, TLR1, TLR2, TLR6, TM4SF4, TMBIM1, TMEM106B, TNFAIP3, TNFAIP6, TNFRSF19, TNFRSF21, TNFSF10, TNFSF4, TOMM6, TP63, TRAF7, TREM2, TRIB2, TSPAN8, TTL, UBB, UCHL1, UTP11, UTP3, VAV3, VCP, VRK2, VTCN1, WNT2, WNT5A, WT1, WWTR1, XG, XRCC6, ZBTB16
Column: NIHMS2045162-supplement-Supplementary_Table_2.xls-GO_MSC-MEMvsMSC-KSHVMEM_Long-Unnamed_29

Genes (341): ABCB1, ABI3, ABLIM3, ACAT1, ACE, ACSM5, ADAMTS16, ADORA1, ADRB2, AGMAT, AKR1C2, AKR1C3, ALDH2, ALOX15, AMD1, ANGPT1, ANKH, ANO1, ANXA1, APOA5, APP, ATP5F1C, ATP5IF1, ATP6V1A, AVPR1A, BAIAP2, BANK1, BATF, BCL10, BCL2, BIRC3, BLK, BMP2, BMP4, BTC, C1GALT1, C1QTNF1, C3AR1, C8A, CACNA1G, CACNG7, CALR, CCL13, CCL2, CCL3, CD47, CD83, CD8A, CEBPA, CHCHD4, CHL1, CHMP2B, CHMP3, CITED1, CLCN3, CMPK2, COA8, CRABP2, CRACD, CRTAM, CSF1, CTNNBIP1, CTSK, CXADR, CXCL10, CYFIP2, CYP19A1, CYP1A1, CYP46A1, DCC, DHX36, DNAJC30, DPH5, DPP4, DSEL, E2F1, EDEM3, EDNRA, EFL1, EFNA5, EIF2AK4, EIF5A, EIF5B, ELAPOR2, EMILIN1, ENPP4, EPHA4, EPHB1, EPHB2, ERBB4, ERC2, ERCC1, EXOSC4, FABP3, FBXL13, FDX1, FIS1, FLOT1, FLT1, FMN1, FOSL1, FOXA2, FPR2, FUT8, GABRB2, GAD1, GALNT14, GFPT2, GIP, GLUL, GNAZ, GPNMB, GPR4, GPR65, GPX1, GSTM2, GTF2H5, HBEGF, HECTD1, HECW2, HELLS, HEYL, HHLA2, HIPK2, HLA-DMB, HLA-DPB1, HMOX1, HSP90AA1, HSPA4, HSPA5, HSPA8, HSPH1, HYAL2, IBSP, IER3IP1, IL11, IL34, IL4R, INPP4B, IRS1, ITGA2, ITGA6, ITGB2, ITGB6, ITM2A, JPH1, JUN, JUP, KANK1, KCNA1, KCNK2, KCNN4, KIF13B, KITLG, KLRC1, KLRC4-KLRK1, KLRK1, KRT12, LAPTM5, LGR6, LPAR1, LPAR3, LPCAT1, LRRK2, LURAP1, MAFB, MALSU1, MAPK8IP1, MAPK8IP2, MDGA1, MDH2, MFSD2A, MGP, MID1IP1, MILR1, MMP10, MMP14, MMP2, MRPL24, MRPS11, MRPS28, MT3, MYOC, MYPN, NDN, NDUFV3, NEK10, NFKB1, NKX6-1, NPTX1, NR4A2, NRP1, NTAN1, ODAPH, OLFM2, OR10A2, OR2AG1, OR2D3, OR5C1, OSBP2, OSR1, P2RY1, P2RY6, PAK1, PAK5, PAPPA, PATJ, PAX8, PCDH11Y, PCDHGC5, PCSK1, PDK4, PDPN, PECAM1, PHOSPHO1, PI15, PIK3CG, PIP, PKIA, PLA2G10, PLA2G1B, PLAC8, PLPPR4, PMEPA1, POGLUT2, PPARGC1B, PRDX2, PRNP, PSMC2, PSMD14, PTAFR, PTPN22, PTPRC, PTPRO, PYCARD, QDPR, RAB10, RAB1B, RASIP1, RBPJ, RBX1, RER1, RET, RFFL, RFPL4A, RFPL4AL1, RGN, RGS2, RIPK2, ROBO2, RPL5, RPS6, RSAD2, RTN4R, SALL1, SCG2, SCN4B, SCNN1G, SDC1, SDC4, SDHA, SEMA4B, SEMA6D, SEMA7A, SERPINA12, SFRP1, SH2D1B, SH3GLB1, SHANK3, SHH, SIT1, SLC12A7, SLC1A3, SLC25A1, SLC27A6, SLITRK1, SNU13, SOCS5, SOX2, SOX9, SP100, SPACA3, SPI1, SPINT1, SPRED1, SPRY2, SPRY4, SRD5A3, ST14, STARD8, STRIP2, STX1A, STX1B, SUCNR1, SUSD4, SVIL, SYK, SYT1, SYT4, SYT7, TAFA3, TAS2R43, TBX2, TCP11, TFPI2, TGFBR2, THEM4, TICAM2, TIMP3, TIMP4, TIPE3, TLR2, TLR6, TMCC1, TMEM108, TMEM25, TNFAIP6, TNFSF10, TNFSF4, TOMM40, TP63, TRAF7, TREM1, TREM2, TRPV2, TSLP, TSPO, TTBK1, UBASH3B, UCHL1, UFD1, UNC45A, VCP, VEGFC, VPS37D, WNT11, WNT5A, WNT9A, WT1, WWTR1, ZBTB16
Column: NIHMS2045162-supplement-Supplementary_Table_2.xls-GO_MSC-MEMvsMSC-KSHVMEM_Long-Unnamed_30

Genes (350): ABCC8, ABI3, ABLIM3, ACE, ADAM15, ADD1, ADD2, ADD3, ADGRG1, ADH7, ADORA1, ADRB2, AHI1, AKR1B1, AKR1B10, AKR1C1, AKT1, AKTIP, ANGPT1, ANK3, ANO1, ARHGAP29, ARHGDIB, ASPN, ATP1B3, ATP2B4, ATP5PD, ATP6V1H, ATR, AURKA, B3GALT5, B3GAT3, BAIAP2, BANK1, BCL2L10, BDKRB1, BET1, BIRC3, BLK, BLOC1S2, BMP2, BMP4, C2CD4A, CAPZA1, CCDC92, CCL2, CCL3, CCND1, CCR1, CDKN2B, CEBPA, CHMP1A, CHMP5, CHRM3, CHRNA9, CISD1, CITED1, CLIC2, CLTRN, CLU, CMKLR1, COLEC12, CRTAM, CSF1, CTNNA2, CTNNBIP1, CTNND2, CTSK, CTSL, CX3CL1, CXADR, CXCL12, CXCL3, CYFIP2, CYP19A1, CYP4F11, DAPK2, DCC, DDX3X, DERL2, DIMT1, DLST, DNLZ, DPEP1, DPP4, DRAXIN, EFNA5, EGF, EIF2AK3, ELOVL6, EPB41L3, EPGN, EPHA4, EPHA6, EPHB1, EPHB2, ERBB4, ERGIC1, ERLEC1, ERRFI1, FABP3, FABP4, FAH, FBXO17, FBXO4, FBXO6, FGF1, FIS1, FMN1, FOSL1, FOXA2, FPR2, FUT8, FXN, FZD8, GABRA5, GABRB1, GADD45G, GAL, GALNT5, GBP3, GCLM, GFPT1, GIP, GLUL, GNA14, GPR27, GPRASP3, GRIK3, GSTM1, GSTM3, GSTM4, HEYL, HHLA2, HLA-DMB, HLA-DOA, HNMT, HS3ST2, HSD11B1, HSPA5, HSPD1, HYAL2, IBSP, ICOSLG, ID1, IGFBP5, IL21R, IL34, IL4R, IL6ST, ILDR2, IRAK2, IRAK4, IRF1, IRF6, IRX3, ITGA2, ITGA3, JUP, KCNK2, KIT, KITLG, KLRC4-KLRK1, KLRK1, KREMEN2, KRR1, LGR4, LIF, LIMK1, LMAN1, LMNA, LPAR1, LPAR3, LRP4, LRRK2, LYPLA2, MAPK9, MARCKSL1, MDK, MMP14, MPC2, MPO, MRPL32, MRPS23, MSN, MSR1, MT3, MTSS1, MUL1, MYO3B, NDUFA2, NDUFA6, NDUFC2, NDUFS8, NEFL, NKX2-2, NKX6-1, NLGN4X, NMB, NOL11, NPTX1, NPTX2, NRP1, NRROS, NT5E, NTRK3, OASL, OPRL1, OR10A6, OR1L6, OR2S2, OR4F3, OR6A2, P2RY1, P2RY6, PAK1, PAK3, PAK5, PAX8, PCDH15, PCDH19, PCDHA6, PCYT1B, PDE4B, PECAM1, PF4, PI15, PLA2G3, PLA2G5, PLPP3, PLPPR4, PMEPA1, PPIF, PPP3CA, PRDM12, PRDM16, PRKAR2B, PRNP, PROCR, PTAFR, PTN, PTPN22, PTPRO, PYCARD, RAB38, RAB7A, RAC2, RAC3, RAG1, RAP2B, RARG, RASIP1, RBM11, RBPJ, RGMA, RGN, RIGI, RIPK2, ROBO2, RPL5, RRM2B, RXYLT1, SAMM50, SAMSN1, SASH1, SCUBE3, SDC1, SDC4, SEC14L1, SEC61B, SEMA4B, SEMA4F, SEMA6B, SFRP1, SH2D1B, SH3BGRL, SHANK1, SHH, SHOX2, SIGLEC15, SLC25A5, SLC47A1, SLC9B1, SLIT2, SOCS1, SOCS5, SORL1, SOX9, SPI1, SPP1, SPRED2, SPRY1, SPRY2, SPRY4, SPTA1, SPTBN2, SRPX2, ST18, STEAP2, STEAP3, STX1A, SUSD4, SVIL, SYK, SYT1, SYT17, SYT4, SYT7, TENM4, TFAP2B, TGFB3, TIPE3, TLL2, TLR2, TLR6, TMED7, TMEM98, TMOD1, TNC, TNFRSF18, TNFRSF21, TNFSF4, TOMM40L, TOMM70, TOR1A, TREM1, TREM2, TRIM13, TSPAN13, TTBK1, TTC36, TXN, TYRO3, UBA6, UCHL1, UFD1, UTP18, UTP23, VPS4A, VTCN1, WDR3, WDR55, WFDC1, WLS, WNT5A, WNT9A, XIAP, XRCC5, XYLT2, ZBTB16
Column: NIHMS2045162-supplement-Supplementary_Table_2.xls-GO_MSC-MEMvsMSC-KSHVMEM_Long-Unnamed_31

Genes (360): ABCB1, ABCC8, ABCG2, ABI3, ACE, ACOT7, ADD3, ADORA1, ADRA1A, ADRB2, AFF2, AKAP12, AKT1, ALDH1A3, ALOX15B, APOA5, APP, ARHGAP40, ARHGAP42, ARMCX5-GPRASP2, ARRB1, ATP2B1, ATP6V0A4, ATP6V0C, ATP6V1D, ATP8A2, AVPR1A, BAD, BCL2, BDKRB1, BLK, BLOC1S2, BMERB1, BMP2, BMP4, C1QTNF1, C1QTNF3, CASK, CAV1, CBFB, CCL2, CCL3, CCND1, CCRL2, CCT8, CD101, CD109, CD22, CD8A, CDH17, CDKN2B, CEBPA, CECR2, CHRM3, CHST11, CHST8, CITED1, CLDN2, CLU, COL8A2, COX5A, CRABP2, CRHBP, CSF1, CSTB, CTNND2, CTSK, CTSL, CX3CL1, CXCL3, CYFIP2, CYP19A1, CYP1A1, CYP46A1, DAPK2, DCC, DDX1, DDX3X, DLAT, DLD, DNAI3, DNAJC7, DOCK8, DPEP1, DPP4, DRAXIN, DRD2, DUOX2, DUSP5, EDNRA, EGR3, EIF5AL1, EIF6, EMILIN1, ENOPH1, EPGN, EPHA4, EPHB2, ERBB4, ERC2, FABP4, FAM8A1, FASLG, FKBP1A, FMN1, FOSL1, FOXA2, FPR2, FXN, FZD8, GAL, GCA, GDF5, GFPT2, GIP, GPER1, GPNMB, GPR27, GPR65, GPRASP3, GPX1, GSTM1, GSTP1, HAND2, HHLA2, HLA-DOA, HLA-DQA2, HPGD, HSD17B12, HSP90AA1, HYAL2, HYOU1, ICOSLG, IFI30, IL34, IL4, IL6R, ILDR2, IMP4, IRAK2, IRS1, ISLR2, ITGA2, ITGB2, ITGB8, ITK, JCHAIN, JUP, KCNA1, KCNK2, KITLG, KLRC4-KLRK1, KLRK1, KRT12, LAMTOR1, LAPTM5, LGALS3, LIF, LMAN1, LRAT, LRP4, LRRK2, LTV1, LURAP1, MAFB, MAP1A, MAP4K4, MAPK8IP1, MDH1B, MDK, MERTK, MMP8, MOXD1, MPC2, MRPL50, MRPS28, MRPS7, MSX1, MT3, MTSS1, MVB12A, NDUFA2, NDUFAB1, NEFL, NEURL1, NFKB1, NKX6-1, NLRP3, NMB, NOP10, NPC1, NPY1R, NRCAM, NRP1, NTRK3, OASL, OGFOD1, OR10A2, OR10A6, OR2D3, OR52E4, OR52H1, OR5C1, OSR1, P2RY1, PAK1, PAK3, PARL, PAX8, PCSK1, PDE4B, PDIA5, PECAM1, PGR, PHLDA1, PHLDA2, PIK3CG, PKIG, PLA2G1B, PLA2G3, PLA2G4A, PLA2R1, PLPP3, PLXNA4, PMAIP1, PPARG, PPARGC1B, PPP1CC, PPP1R9A, PPP3CA, PRDM16, PRKAR2B, PRNP, PROM1, PRRX1, PSG11, PSME2, PTGER3, RAB3D, RAB6B, RAB7B, RAC2, RAMP1, RARG, RASAL3, RASIP1, RBPJ, RELB, RELN, RGS2, RIPK2, RNF14, RNF180, ROBO2, ROCK2, ROM1, RPF1, RPL35, RSPO2, RTN4, RTN4R, S100A13, SAE1, SALL1, SCARB2, SCG2, SCNN1B, SCNN1G, SDC4, SELENOT, SEMA6D, SEMA7A, SERPINB10, SFRP1, SH2B3, SH2D1B, SHH, SKAP1, SLC1A2, SLC43A3, SLC4A10, SLC4A7, SLC4A8, SLITRK1, SLITRK2, SNX10, SNX9, SOCS5, SOD2, SORL1, SOX2, SOX9, SPACA3, SPI1, SPRY2, SRM, SRP54, SRPX2, ST3GAL4, ST8SIA2, STT3B, STX1A, SUSD4, SVIL, SWI5, SYK, SYNE3, SYT1, SYT7, TAFA3, TBX5, TBXA2R, TFPI, TIPE3, TLL2, TLR1, TLR2, TLR6, TMEM100, TMEM108, TMEM115, TMEM14A, TMEM98, TMTC3, TNFAIP3, TNFRSF18, TNFRSF19, TNFRSF21, TNFSF12, TNFSF4, TOMM40L, TP63, TREM1, TREM2, TRIM2, TRIM6, TWF1, TWSG1, TXNL4A, TYRP1, UBASH3B, UBB, UGGT1, UNC13C, USP5, UTP25, UTP4, VAMP3, VEGFC, VIM, VPS41, VTCN1, WFS1, WNT11, WNT2, WNT5A, XIAP, XYLT1, YIPF7, ZFPM2
Column: NIHMS2045162-supplement-Supplementary_Table_2.xls-GO_MSC-MEMvsMSC-KSHVMEM_Long-Unnamed_32

Genes (353): A2M, ABCC8, ABCG2, ACAT1, ACE, ACSL1, ADAMTS5, ADGRG1, ADRA1A, ADTRP, AGMAT, AHI1, AKR1C1, ALDH1A3, AMTN, ANO1, APP, AQP5, AQP7B, ARF4, ARHGAP18, ARHGAP22, ARRB1, ATP5F1B, ATP5MF, ATP5PB, ATP6V1F, AVPR1A, BAD, BAG4, BAIAP2, BCL10, BCL2, BCL2L1, BDKRB1, BLK, BMP2, BMP4, BOP1, C1QTNF1, C1QTNF3, CACNA1G, CACNG8, CADM3, CALCB, CAMK1, CAMK2A, CCL2, CCL3, CCND1, CCND3, CCR1, CD180, CD22, CD83, CD96, CDK4, CDS1, CELSR1, CFL1, CHL1, CHPF2, CHRM3, CHRNA1, CIB1, CITED1, CKAP2, CLCF1, CLIC2, CLN5, CLTRN, CLU, COL17A1, COL8A2, COXFA4, CPXM1, CRABP2, CRHBP, CRTAM, CSF1, CSPG4, CTHRC1, CTNNA2, CTNNBIP1, CUL4B, CX3CL1, CXCL12, CXCL5, CYFIP2, DAPK2, DCC, DGKB, DGKG, DNAAF4, DNAJC10, DOCK8, DPP4, DRAXIN, EDNRA, EFNA5, EGR3, EIF6, EMB, EPHA4, EPHB2, ERC2, ERLIN1, FBN2, FGL2, FIBIN, FLT3, FOXA2, FPR2, GALNT14, GALNT4, GAS2, GDF5, GDI1, GEM, GEMIN6, GFAP, GJA3, GLUL, GMFB, GNAZ, GPER1, GPNMB, GPR137B, GPR27, GPR65, GPR68, GRIK2, GSTM2, GSTO1, GSTP1, HAGH, HAS2, HBEGF, HEATR1, HERC5, HEYL, HHLA2, HK1, HLA-DMB, HLA-DQA2, HMOX1, HS3ST3A1, HSPA5, HSPA8, ICOSLG, IDH3B, IGFBP5, IL34, IL4R, IL6R, IL6ST, IRF1, IRS1, ITGB8, ITPRIP, JUP, KCNA3, KCNK2, KCNMB2, KITLG, KLK7, KLRC4-KLRK1, KLRK1, LGR4, LIMK1, LMAN1, LPAR1, LPAR4, LPXN, LRAT, LRP3, LRPPRC, LXN, MAFB, MAN1A1, MAP2K6, MAP4K4, MAPK8IP1, MAPK8IP2, MDGA1, MDK, MERTK, MFAP2, MFHAS1, MKKS, MMP14, MMP2, MOXD1, MPC2, MPV17L2, MRPS23, MT3, MTSS1, MYBPH, NDN, NDUFAB1, NDUFV2, NEFL, NKX6-1, NME1, NOX4, NPC1, NPTX2, NRP1, NSFL1C, NUDT19, NUS1, OAS3, ODC1, OPRL1, OR1L6, OR2A1, OR3A1, OR6A2, P2RY1, PAK1, PAK5, PARK7, PCDHA12, PCSK1, PDCD6, PDE4B, PDGFRA, PDIA6, PECAM1, PFN2, PIK3CG, PLA2G10, PLA2G1B, PLA2G3, PLA2G7, PLAU, PLCB1, PLXNA4, PNP, POSTN, PPP1R9A, PRDX2, PRLR, PRNP, PRRX1, PRXL2A, PTAFR, PTGES3, PTGFRN, PTGS1, PTPRC, PTPRO, RAB6D, RACK1, RAP2B, RASA1, RASIP1, RDX, RELN, RET, RFPL4A, RFPL4AL1, RGN, RIPK4, RND2, ROBO2, RPL35A, RPS6KA6, RPS8, RSAD2, RTN4R, SALL1, SAMM50, SAMSN1, SCG2, SDC1, SEC22B, SELENOT, SEMA4B, SEMA4F, SERPINB10, SFRP1, SH3KBP1, SHH, SHOX2, SIGLEC15, SLC1A3, SLC29A1, SLC2A8, SLC35F6, SLC9A7, SLCO2B1, SLITRK1, SNCG, SORL1, SOX2, SPESP1, SPI1, SPRY2, SPRY4, SPTA1, STAM2, STRA6, STX1A, SUMO2, SYK, SYT1, SYT7, TBX2, TBXA2R, TIMM22, TIMP3, TIPE3, TLR10, TLR6, TMED1, TMEM100, TMEM106B, TMEM119, TMEM98, TNFRSF10C, TNFRSF21, TNFSF10, TNFSF4, TRAF3IP2, TRAPPC1, TREM2, TREML4, TRIM2, TSR2, TTBK1, TTL, TYR, TYRO3, TYRP1, UGT8, UNC13C, USP13, USP5, UST, UTP20, VCP, VPS41, VTCN1, VWA2, WNT5A, WT1, XRCC5, YAP1, ZBTB16, ZC3H15, ZMPSTE24
Column: NIHMS2045162-supplement-Supplementary_Table_2.xls-GO_MSC-MEMvsMSC-KSHVMEM_Long-Unnamed_33

Genes (347): A2M, ABCC8, ABCD2, ABCG2, ABI3, ACSL1, ACSL6, ADORA1, ADRA1A, ADRB2, AFF2, AHI1, AKR1C1, AKT1, ALDH1A3, ALDH2, ANK3, ANKH, ANO1, ANXA1, APOA1, ARF5, ARHGAP18, ARHGAP40, ASPN, ATP5F1B, B3GNT7, B4GALT6, BAD, BCL2, BDKRB1, BHMT2, BIRC3, BLK, BMP2, BMP4, C1QTNF1, C3AR1, C8A, CALR, CBR1, CCL2, CCL3, CCND1, CCT2, CD22, CD83, CDH17, CDKN2B, CEBPA, CFL1, CHL1, CHMP3, CHP1, CHPF, CHRM3, CILP, CITED1, CKS1B, CLN6, CMKLR1, CNGB1, COG5, COL13A1, CPA3, CRABP2, CRTAM, CSF1, CSPG4, CTHRC1, CTSB, CTSK, CTSL, CXCL12, CXCL5, CYFIP2, DAD1, DCAF13, DHRS2, DISP3, DOCK8, DPEP1, DPH3, DRAXIN, DUOX2, EDNRA, EFNA5, EGR3, EIF2AK4, EIF3M, EIF4G1, EMB, EMILIN1, EPHA4, EPHB2, ERBB4, ETFA, F2R, FABP5, FAIM, FASLG, FBN2, FBXO4, FGF1, FKBP1A, FLII, FLT3, FMNL2, FOSL1, FPR2, GABRA5, GABRP, GAL, GALNT5, GALNT7, GCLC, GIP, GLUL, GNAZ, GPER1, GPNMB, GPR27, GPRASP3, GSTM1, GSTM2, GSTP1, H2AC25, HAND2, HBEGF, HCRTR2, HEYL, HK1, HLA-DMB, HLA-DOA, HNMT, HSP90AA1, HSPA8, HSPD1, HYAL2, HYAL3, ICOSLG, ID1, IL21R, IL4R, ILDR2, IMMT, INPP4B, IRAK2, IRS1, ITGA6, ITGB2, ITGB8, KCNA1, KDELR1, KGD4, KICS2, KIFBP, KITLG, KLRC4-KLRK1, LAMP2, LCP1, LDB2, LGALS3, LMOD2, LMTK1, LPAR1, LRP8, LRRK2, MAN1A1, MAP1A, MAP4K4, MAPK8IP1, MAPK8IP2, MAPKAP1, MAPKAPK3, MDK, MERTK, MMP14, MMP16, MON1A, MRPL27, MRPL50, MT3, MTHFD1, MYO18A, MYOC, NAPEPLD, NDRG4, NDUFAF4, NDUFB6, NDUFS1, NECTIN1, NIPSNAP2, NKX6-1, NOX4, NPTX1, NR4A2, NRCAM, NRP1, NSFL1C, NUDC, OAS1, OGDH, OR2D3, OR2H2, OR2S2, OR52E4, OR5C1, OSR1, P2RY6, PAK1, PAK1IP1, PAK3, PARD6B, PAX8, PDE4B, PDGFRA, PDK4, PENK, PEX10, PF4, PI15, PIGR, PIK3CG, PITHD1, PLA2G10, PLA2G1B, PLA2G3, PLAG1, PLAU, PLCH1, PLEKHF2, PLEKHG4, PLPP3, PLPPR4, PMP2, PRDX2, PRELID1, PRL, PRNP, PROM1, PSMC3, PTAFR, PTGER3, PTGER4, PTHLH, PTN, PTPRO, PTPRU, PWP1, PWP2, PYCARD, RAB7A, RAB8B, RAC2, RAET1E, RAMP1, RHOJ, ROBO4, RPL7, RPS14, RPS19, RPS25, RRP36, RSAD2, RSPO2, RTN4, RTN4RL1, S1PR4, SCN1A, SCN2B, SCNN1B, SDC1, SDC4, SDCCAG8, SEMA3D, SEMA4F, SERPINA12, SERPINA3, SERPIND1, SFRP1, SHC1, SHH, SIX4, SLC16A4, SLC1A3, SLC35F6, SLCO2B1, SLIT2, SLITRK1, SNCB, SOCS5, SORCS3, SOX9, SPI1, SPRY2, SPRY4, SPTA1, STX1A, SUCNR1, SUMO1, SUMO2, SWAP70, SYK, SYT1, SYT4, TBXA2R, TESC, TGFA, TGFB3, TGFBR2, THSD1, TIMP1, TLR2, TLR4, TMEM108, TMEM25, TMOD1, TNC, TNFRSF21, TNFSF10, TOMM22, TOX, TP63, TREM2, TRIB2, TRPV2, TRPV4, TSLP, TSPAN32, TTBK1, TWF1, UNC13C, USP14, VPS4B, WASHC5, WFS1, WLS, WNT2, WNT5A, WT1, XDH, ZBTB16, ZDHHC13, ZIC1, ZMPSTE24, ZNF365
Column: NIHMS2045162-supplement-Supplementary_Table_2.xls-GO_MSC-MEMvsMSC-KSHVMEM_Long-Unnamed_34

Genes (338): ABCC8, ACE, ACSL1, ADD3, ADGRB2, ADGRE2, ADORA1, ADRA1A, ADRA1D, ADRB2, AKR1C2, AKT1, ALDH1A3, ALG1, ALOX15, ALOX15B, ANO1, ANXA1, AP3B1, APOA1, AQP1, ARHGAP18, ARHGAP29, ASPN, ATP6V0E1, AVPR1A, AZGP1, B3GNT2, B4GALT6, BAIAP2, BAMBI, BCL10, BCL2, BCL2L2, BDKRB1, BMP3, BMP4, BMS1, C3AR1, CALCB, CAMK2A, CANX, CAPZA2, CBFB, CCL3, CCND3, CCT5, CD83, CD8A, CD99, CDH10, CDKN2B, CEBPA, CHMP6, CHRNA9, CHST11, CLIC2, CLIC5, CLTRN, CLU, CNTN4, COL8A2, CPXM1, CREBL2, CRTAM, CS, CSF1, CTNNA2, CX3CL1, CXCL12, CXCR4, CYFIP2, CYLD, CYP19A1, DCBLD2, DGAT2, DHRS2, DISP3, DLG3, DNAAF4, DOCK8, DPEP1, DPP4, DPY19L2, DRAXIN, DUOX2, EDNRA, EIF2AK4, EIF2S1, EIF3L, ELOVL4, EPHA4, EPHB2, ERC2, ERGIC2, ERI1, FABP4, FDX1, FLT1, FLT3, FNDC4, FOXA2, FPR2, FUOM, FUT8, FZD8, GABRB2, GAD1, GCLC, GCLM, GDAP1, GDF5, GEM, GFAP, GFM1, GIP, GLUL, GPNMB, GPR20, GPR27, GPR65, GPRASP3, GRIK3, GSPT1, GSTM2, GXYLT1, HAND2, HECW2, HHLA2, HMGA2, HS3ST2, HSD11B1, HSP90B1, HSPA5, HSPD1, HYAL2, ICOSLG, ID1, IGFBP5, IL11, IL34, IL4R, ILDR2, IRAK2, IRS1, IRX3, ITGA2, ITGB2, ITK, JPH1, KAT2B, KCNA1, KITLG, KLRC1, LACC1, LAPTM5, LGR4, LMNA, LPAR1, LPAR3, LRPPRC, LRRK2, LTBP1, LURAP1, MAFB, MAOA, MAPK8IP1, MBTPS1, MC1R, MCF2L, MCOLN3, MDH2, MDK, MERTK, MFN2, MFSD2A, MMP14, MSR1, MT2A, MT3, MYO3B, NCOA4, NDRG4, NDUFA6, NDUFB2, NDUFB3, NDUFB6, NEFL, NET1, NFIB, NKD2, NKX6-1, NLRP3, NOC2L, NOL10, NPTX1, NR4A2, NRP1, OPRL1, OR13C9, OR2A1, OR2AG1, OR2S2, OR52H1, OR6A2, P2RY1, P2RY2, PCDHGA3, PCLO, PCSK1, PDE4B, PELO, PERP, PF4, PHB1, PHLDA1, PHLDA2, PIK3R3, PLA2G1B, PLA2G3, PLA2G7, PLA2R1, PLAU, PLAUR, PLPPR4, PMP2, PPP3CA, PRDM1, PRDM16, PREX2, PRL, PRNP, PRR4, PRXL2A, PSAP, PSMC5, PSMD14, PTAFR, PTGER3, PTGER4, PTN, PTPN22, RAB6A, RAC3, RARG, RDX, RFPL4AL1, RGMA, RGN, RHNO1, RIPK2, ROBO2, RPL6, RPS14, S100A13, SCNN1G, SDCBP, SDK1, SELENOK, SELENOT, SEMA6B, SEMA6D, SEMA7A, SEPTIN8, SERPINA3, SFRP1, SGK3, SH2B3, SH3GLB1, SHOX2, SIRT2, SIT1, SLC16A6, SLIT2, SLITRK2, SMS, SMYD3, SNAPIN, SNCB, SNX9, SOCS1, SOCS5, SOX9, SPI1, SPTA1, SPTBN4, SRI, SRM, SRPX2, STX1A, SULT1B1, SUSD4, SV2B, SYK, SYNPO, SYT4, SYT7, TAFA3, TBX3, TBXA2R, TFPI2, TGFA, TGFB3, TIMM50, TLR2, TLR4, TLR6, TMC1, TMEM100, TMEM108, TMEM229B, TMSB4X, TNFSF10, TREM2, TRIM13, TSPAN8, TSR1, TTL, TWSG1, TYRO3, UBL5, USP13, UTP3, VEGFC, VEPH1, VPS4A, WFDC1, WLS, WNT11, WNT2, WNT5A, WWTR1, XDH, XRCC6, YIPF7, ZBTB16, ZIC1, ZNF365
Column: NIHMS2045162-supplement-Supplementary_Table_2.xls-GO_MSC-MEMvsMSC-KSHVMEM_Long-Unnamed_35

Genes (328): ABCC8, ABCD2, ACE, ACSL1, ACSL4, ACSS2, ADAMTS14, ADAMTS3, ADORA1, ADRB2, AHI1, AIDA, AIM2, AJAP1, AKR1B15, AKT1, ALDH3A2, ALOX15, ANK3, ANO1, APCDD1L, APP, AQP5, ARHGEF3, ATP2B1, ATP2B4, ATP5F1A, ATP5ME, ATP5PD, ATP6V1G2, ATP6V1H, ATP8A2, AURKAIP1, AVPR1A, AWAT2, BAG1, BANK1, BCL10, BCL2, BCL2L1, BDKRB1, BET1, BIRC3, BLK, BMP4, C1QTNF1, C1QTNF3, C3AR1, C5AR1, CALB2, CAMK1, CAPZB, CASK, CAV1, CCND1, CD22, CD99, CELSR1, CHRM3, CHRNA9, CHST7, CLU, CMKLR1, CNGB1, CPT1A, CRTAM, CSF1, CTHRC1, CXCL12, CYP2J2, CYP4F11, DCPS, DNAJC30, DPP4, DPY19L2, EDNRA, EGFLAM, EIF2A, EIF2B3, ELAPOR2, EPG5, EPGN, EPHB2, ERBB4, ERC2, ERRFI1, EXOC4, EXOSC4, FABP3, FAM8A1, FASLG, FAU, FBXO6, FGF1, FGF16, FJX1, FLII, FLT1, FOXA2, FOXL2, FPR2, GAL, GAR1, GCLM, GLUL, GNAZ, GNG2, GNPTG, GPR27, GPR65, GPRASP3, GTPBP4, HAND2, HDAC2, HECW1, HHLA2, HIPK2, HLA-DMB, HLA-DOA, HLA-DQA2, HMOX1, HRAS, HS3ST3A1, HSP90AA1, HSP90AB1, HSP90B1, HSPA5, HSPD1, HTR2A, ICOSLG, IDH3A, IL17D, IL34, IL6R, IMP3, ITGA2, ITGB8, JPH1, KCNA2, KLRC1, LAPTM5, LGALS3, LIF, LMOD2, LPAR1, LPAR3, LPAR4, LRRK2, MAFB, MAN1C1, MAP9, MAPK8IP1, MAPK8IP2, MDGA1, MDK, MERTK, MFSD2A, MGAT4D, MICB, MMP14, MMP17, MMP2, MMP8, MPC2, MRPL27, MT3, MTSS1, MXRA5, NCBP2, NDFIP1, NDUFB3, NDUFS5, NEFL, NFIB, NINJ1, NKD2, NKX6-1, NLRP3, NRGN, NRP1, NTRK3, OR2A42, OR3A1, OR4F3, OSTN, P2RY2, PAK1, PAK3, PAK5, PARK7, PARVB, PCDHGA11, PDCL3, PDE4B, PDK4, PERP, PF4, PFN2, PGM3, PGR, PIK3CG, PIK3R3, PIP4K2B, PITRM1, PLA1A, PLA2G1B, PLA2G4A, PLAUR, PLPP3, PLXNA4, PNP, PPARG, PPFIA2, PPP3CA, PPT1, PRNP, PSMC2, PSMD10, PTAFR, PTGER3, PTGS1, PTPRO, PTPRU, RAB7B, RAC2, RASA1, RBPJ, RELN, RHOD, RIPK2, ROBO2, RPF2, RSAD2, S100A13, S100B, SAMM50, SCFD1, SCN2B, SCNN1G, SDC4, SEC22B, SELENOT, SEMA4B, SEMA7A, SERPINA3, SERPINA9, SERPINB10, SERPINI1, SH2B3, SH2D1B, SH3GLB1, SH3TC2, SHANK3, SHH, SIGLEC15, SIRPG, SIRT2, SIT1, SKP1, SLC12A7, SLC16A6, SLC1A2, SLC1A3, SLC44A1, SLC6A17, SMARCE1, SNED1, SNX10, SNX9, SOCS1, SOX9, SPESP1, SPI1, SPRED1, SPTA1, SPTBN2, SRI, STEAP2, STX1A, STX1B, SUCNR1, SUSD4, SYK, SYN2, SYT1, TBX2, TBXA2R, THEM4, TIMM17A, TIMP3, TIPE3, TLR10, TLR2, TLR6, TMEM119, TMOD2, TMTC3, TNC, TNFRSF21, TOMM20, TOMM22, TOMM6, TPPP3, TREM2, TRIM13, TRPV2, TSLP, TSPAN5, TSR3, TWSG1, TYRO3, TYRP1, UBQLN2, UCHL1, UNC5D, VBP1, VEGFC, VMA22, WDR46, WNT5A, WT1, WWTR1, XDH, YAP1, YKT6, ZBTB16, ZDHHC13, ZIC1
Column: NIHMS2045162-supplement-Supplementary_Table_2.xls-GO_MSC-MEMvsMSC-KSHVMEM_Long-Unnamed_36

Genes (331): A2M, ABCE1, ABCG2, ABHD2, ACACA, ACAT1, ACSM5, ADD2, ADD3, ADGRE2, ADH1C, ADH7, ADORA1, ADRA1A, AKR1C2, AKR1C3, AKT2, ALDH3A2, ALG14, ALOX15, ANGPT1, ANO1, ANXA1, APOA1, APP, AQP5, ATP2B4, ATP6V0B, ATP6V1D, ATP8A2, B3GNT7, BAG3, BCAN, BCL10, BDKRB1, BDKRB2, BEX4, BLK, BMP4, C1QTNF1, C1QTNF3, CALB2, CALM3, CAPZA1, CAV1, CBR1, CCBE1, CD44, CD96, CDH17, CDKN2B, CEBPA, CHMP2B, CHMP7, CHRM3, CHRNA9, CHST4, CLIC2, CMKLR1, COPB2, CPA3, CRABP2, CRHBP, CRTAM, CSF1, CTHRC1, CTSK, CXCL12, CXCL5, DAP3, DCC, DHRS2, DLAT, DNAI3, DNAJA1, DNAJB1, DOCK8, DPP4, DRAXIN, DVL1, ECPAS, EGR3, EIF2AK2, EMB, EPGN, EPHA4, EPHB1, EPHB2, ERBB4, ERMN, ERRFI1, EXTL2, FAM89B, FASLG, FGF1, FGF5, FIBIN, FKBP1A, FOSL1, FOXA2, FPR2, FUT8, GDF5, GEM, GFM1, GIP, GLUD1, GLUL, GNAZ, GPER1, GPR20, GPR37, GPRASP3, GRN, GSTM2, GSTP1, GTF3A, HAND2, HECW2, HHLA2, HLA-DMB, HLA-DOA, HLA-DPB1, HM13, HOXB7, HSP90AA1, HSP90AB1, HYAL2, ICOSLG, IFNA1, IGFBP1, IL34, IL4, IL6R, ILDR2, ILRUN, IRS1, ISLR2, ITGA2, ITGA4, ITGB2, ITGB6, ITGB8, ITPKB, JUP, KCNH2, KIF16B, KITLG, KLK7, KLRC4-KLRK1, KLRK1, KRR1, KSR2, LAMA1, LAS1L, LGALS3, LIMK1, LPAR1, LRRK2, LTBP1, MAB21L1, MAP1A, MAPK8IP1, MAPK9, MAPKAPK3, MDK, MERTK, MGAT4D, MIA, MID1IP1, MKKS, MMP14, MPC2, MPP1, MSN, MT3, MTCH2, MYO18A, NDRG4, NDUFA2, NDUFS3, NFIB, NHP2, NKX2-2, NKX6-1, NLGN4Y, NR4A2, NRP1, NTRK3, OAS3, OAZ2, ODC1, OR10A2, OR13C9, OR2H2, OR52H1, OR52N4, OR5C1, OSR1, P2RY2, P2RY6, PAK1, PARK7, PCDH9, PCDHGC5, PCLO, PDE4B, PDGFC, PDGFRA, PDK2, PDK4, PECAM1, PF4, PGR, PIK3CG, PIP5K1B, PITX1, PKIA, PLA2G1B, PLA2G3, PLA2G7, POLR2D, PPP3CA, PRNP, PROM1, PSMD10, PSMD2, PSME2, PTAFR, PTGDR, PTGER2, PTHLH, PTN, PTPRO, RAB27B, RAB34, RAB7A, RAC2, RAET1E, RAG1, RASA1, RELN, RHOV, RNASEH2B, ROM1, RPL14, RPL38, RPS21, RPS7, RSAD2, S100A13, S100B, SAE1, SALL1, SAMM50, SCARB2, SCG2, SCIN, SCN4B, SCNN1B, SDC4, SDK1, SELENOT, SELP, SEMA4B, SEMA6B, SERPINA9, SERPINI1, SFRP1, SH3BP1, SHANK1, SIGLEC15, SLC1A2, SLC25A5, SLC4A10, SLC6A17, SLIT2, SLITRK2, SNF8, SORL1, SPI1, SPRED1, SPRY2, SPRY4, SPTA1, SRD5A2, SRI, STUB1, SUSD4, SYK, SYT17, SYT4, SYT7, TBX2, TBX3, TBXA2R, TCP1, TFRC, TLR1, TLR10, TLR2, TLR3, TMOD2, TNC, TNFAIP6, TNFSF12, TNFSF4, TOMM5, TOR1A, TOX, TP63, TREM2, TRIM55, TSLP, TSPAN13, UBASH3B, UBE2L3, UBQLN1, UCHL1, UTP11, VDAC2, VTCN1, WNT11, WNT5A, WWTR1, XRCC4, ZBTB16, ZIC1, ZMPSTE24, ZNF804A, ZW10
Column: NIHMS2045162-supplement-Supplementary_Table_2.xls-GO_MSC-MEMvsMSC-KSHVMEM_Long-Unnamed_37

Genes (323): ABCB1, ABCC8, ABCG2, ACE, ACSL1, ACVR1C, ADAM15, ADORA1, ADRA1A, ADRB2, ADTRP, AHI1, AKR1B10, AKR1C2, AKT1, ALDH1A3, ALOX15, ANK3, ANKH, ANO1, ANOS1, AP3D1, APC, APP, APPL1, ARHGAP22, ARHGAP24, ARHGDIB, ARL1, ASPH, ATP2B1, ATP2B4, ATP5F1B, ATP8A2, AURKAIP1, B3GAT3, B4GAT1, BAG4, BAIAP2, BCL10, BDKRB1, BIRC3, BLK, BMP3, CASK, CCL3, CCR1, CD22, CD44, CD83, CD96, CEBPA, CELSR1, CHMP5, CHRM3, CHST4, CLDN7, CLIC2, CLN5, CLTRN, CNGA3, CPT1A, CRABP2, CSF1, CSPG4, CTNNA2, CTNNBIP1, CTSL, CUL4B, CXCL12, CXCR4, CYFIP2, CYLD, DDRGK1, DENR, DGKB, DNAI3, DNAJC10, DNLZ, DOCK8, DPH3, DVL1, E2F1, EBNA1BP2, EDNRA, EGR3, EIF2AK4, EIF5A, EIF5A2, EMILIN1, EPHA4, EPHB2, ERBB4, ERRFI1, FABP3, FASLG, FASTKD2, FBN2, FGD4, FGF1, FHOD3, FIS1, FLT1, FPR2, FRMD7, FUCA1, FUT8, GAS2, GBF1, GIP, GLUD1, GNAZ, GPER1, GPRASP3, GSTM4, GSTP1, HAND2, HCRTR2, HIPK2, HK2, HLA-DMA, HLA-DQA2, HMOX1, HS3ST3A1, HSPA1L, HSPA4, HSPA9, HVCN1, IARS2, IBSP, ID1, IFNA13, IFT54, IL17D, IL34, IL4R, IL6R, ILDR2, IMP4, IRAK2, IRF1, IRS1, ITGA2, ITGB2, ITPRIP, JCHAIN, JUP, KARS1, KITLG, KL, KLRK1, LGALS3, LMOD2, LPAR4, LPIN1, LRP8, LRRK2, LTBR, MAFB, MAPK15, MAPK8IP1, MCOLN3, MCTP1, MDK, MEF2C, MERTK, MILR1, MIPEP, MLLT11, MMP14, MMP17, MPC2, MPO, MRPS7, MT3, MYO3B, NAPEPLD, NDN, NDRG4, NDUFA1, NDUFAB1, NDUFV3, NFIB, NKX6-1, NPTX1, NR4A2, NRROS, NTRK3, NUDT8, OR10A5, OR1L6, OR2A42, OR2AG1, OR3A1, OSR1, OXCT1, P2RY2, PAK3, PARK7, PAX8, PCDHGC5, PCLO, PDE4B, PDGFC, PDGFRA, PECAM1, PENK, PERP, PF4, PHB2, PHOSPHO1, PIK3CG, PKIA, PLA2G10, PLA2G1B, PLA2G4A, PMP2, POGLUT2, POU2F2, PPEF1, PPIB, PPP3CA, PRKACA, PRNP, PROM1, PSMB5, PTN, PTPN22, PTPRO, RAB13, RACK1, RANGRF, RASA1, RBPJ, RBX1, REEP2, RELN, RFPL4AL1, RGMA, RGN, RIGI, RIOK2, RIPK2, RND2, RNF14, ROMO1, RPN2, RRP15, RTN4R, SAE1, SAR1A, SCG2, SCG5, SCNN1B, SDC4, SEMA7A, SEPTIN8, SERPINI1, SH3BGRL, SHISA2, SHROOM2, SIGLEC15, SIX4, SLC11A2, SLC15A1, SLC1A2, SLC20A2, SLC25A22, SNCG, SNU13, SOD2, SORCS3, SORL1, SOX2, SPAST, SPI1, SPRED1, SPRY1, SPRY4, SPTBN4, SRPX2, ST3GAL4, STARD8, STRA6, SULT1B1, SUSD4, SYK, SYNDIG1, SYT13, SYT4, TAFA3, TBX2, TBXAS1, TCF7, TFAP2B, TLR1, TLR10, TLR2, TLR6, TMEM108, TMEM14A, TMTC3, TNFAIP6, TNFSF4, TP63, TREM2, TTBK1, TWSG1, UBASH3B, UBB, UBQLN2, UQCRHL, VDAC2, VIM, VPS36, VPS4A, VTCN1, WLS, WNT11, WNT5A, WT1, WWTR1, ZBTB16
Column: NIHMS2045162-supplement-Supplementary_Table_2.xls-GO_MSC-MEMvsMSC-KSHVMEM_Long-Unnamed_38

Paper: PMC12068558 (part 8 of 19)
